Paper: PMC9952747
Gene lists read by software from the paper's tables and supplementary files (Rummagene). Names were converted to human gene symbols, whatever the organism studied; row order is not kept.

Column: antioxidants-12-00227.nxml--Alias_with_Gene_ID
Caption: metabolic activity, ROS, and thiol content were determined for single and repeated NMP treatments (**Table 1**)  Pearson (r) correlation coefficients for several types of analyses for single and repeated NMP effects with the goal of identifying statistical relations between plastic particle sizes and biological effects observed, sorted for descending r-values, showing gene expression after single exposure (top left), gene expression after repeated exposure (top right), protein expression after single (bottom left) repeated (middle bottom right) exposure, and cellular processes (bottom right) such as uptake, metabolic activity, ROS, and thiol contentTargetKEPA1NRF2VCLFN1ITGA6LEF1CATGSRHIF1AITGA5SXRNCTNNB1NQO1PPARDHSP90AITGA2GPx2HMOX1C-JUNSOD2WNT1P53CDH1VIMNOS2 (INOS)CLD1BAXWNT7AGSK3BP21ITGA1GSTA1SOD1TXN2HSP70ASignificance*ns
Genes (29): KEAP1, ITGA6, CAT, VCL, ITGA1, GAPDH, GSR, NQO1, FN1, IL6, ITGA5, LEF1, HSPA1A, SOD1, VIM, CTNNB1, ITGA2, ACTB, HMOX1, CDH1, WNT1, WNT7A, HSP90AA1, VEGFA, TNF, GSK3B, RPL13A, PPARD, GPX2
